Paper: PMC5312352
Gene lists read by software from the paper's tables and supplementary files (Rummagene). Names were converted to human gene symbols, whatever the organism studied; row order is not kept.

Column: oncotarget-07-59834.nxml--Unnamed_0
Genes (15): CXCL8, SIK3, RTN1, NPL, SMAD6, ZER1, ADGRL2, ZCCHC14, SYNGR1, CLIC2, WDHD1, UBE2G2, PPIC, PRSS12, N4BP2L2
